Gene lists read by software from the paper's tables and supplementary files (Rummagene). Names were converted to human gene symbols, whatever the organism studied; row order is not kept.

Genes (5): ERG, CHD1, AR, PTEN, SPINK1
Column: v1.xml-Table_4-Biomarker

Paper: PMC6358174
